Paper: PMC11341902
Source: Rummagene, which extracts columns of genes from supplementary tables. Genes are given as human symbols even where the study used another organism, and not in the table's order.

Column: 41598_2024_70161_MOESM1_ESM.docx-0-Gene_name
Genes (9): IL17A, FOXP3, OAS3, CCR7, CD69, SELL, GZMB, IL10, IL6
